Gene lists read by software from the paper's tables and supplementary files (Rummagene). Names were converted to human gene symbols, whatever the organism studied; row order is not kept.

Genes (108): ACOT7, ACTR3B, ADM, ANGPTL4, ANLN, AXL, B2M, BAG1, BCL2, BLVRA, CAV1, CCNB1, CCNE1, CD24, CD68, CDC20, CDC6, CDH3, CDKN3, CENPF, CEP55, CLDN4, CTSV, CXXC5, DDIT4, DDR1, DSP, EGFR, EMP3, ENO1, EPCAM, ESR1, ESRP1, EVI2A, EXO1, F11R, FABP5, FBN1, FGFR4, FOXA1, FOXC1, GAL, GAPDH, GNG11, GPR160, GRB7, GRHL2, GSTM1, JUP, KIF2C, KRT14, KRT17, KRT19, KRT5, KRT8, LDHA, LHFPL6, MAPT, MDM2, MELK, MIA, MIF, MLPH, MMP11, MPP1, MRPL19, MYBL2, MYC, NAT1, NDRG1, NECTIN3, ORC6, P3H1, P4HA1, PGAM1, PGR, PHGDH, PLOD1, PSMC4, PTTG1, PUM1, RAB25, ROR1, RPL19, RRAGD, RRM2, SCUBE2, SF3A1, SFRP1, SH2B3, SLC16A3, SLC2A1, SLC39A6, SPINT1, SPINT2, TFRC, TMEM158, TMEM45B, TPI1, TUBB6, TYMS, UBE2C, UBE2T, UCHL1, VAMP8, VEGFA, VIM, ZEB1
Column: 10549_2019_5446_MOESM2_ESM.docx-0-Gene
Caption: Supplementary material 2 (DOCX 24 kb)

Paper: PMC6985186
